Paper: PMC9209555
Source: Rummagene, which extracts columns of genes from supplementary tables. Genes are given as human symbols even where the study used another organism, and not in the table's order.

Column: 12288_2021_Article_1474.nxml--Gene
Caption: Table 1 displays the demographics of patients with HAPC and controls. Table **2**  Basic information on significant gene differences in highland peopleAAPDK1FERRUNDC3BEPORELNCREB5METPTK2TDRD1TCL1ATP53STAT3STAT5AIL12RB1NF2
Genes (16): EPO TP53 MET STAT5A PTK2 CREB5 TEAD1 FER IL12RB1 RELN TDRD1 PDK1 TCL1A STAT3 RUNDC3B NF2

Column: 12288_2021_1474_MOESM1_ESM.docx-0-ABCB1
Caption: Supplementary file1 (DOCX 23 kb)
Genes (49): CHAD CCL2 CCND3 CDK6 ARNT BGN KYAT3 CCR2 CASP9 ARL2BP CCND1 CDK4 CA9 ABCG2 AGT CAMK2G CAMK2D CA12 BRCA1 CDC37 ACOX1 CAMK2A ATF4 ASPH CAV1 CD19 CCND2 BCL2 BCL2L1 AKT1 ATF2 CD40 CCNE1 ANGPT1 BAD ADAM17 ASZ1 ANGPT2 ATF6B CDKN1A CCL5 BCL2L11 ASPN CDKN1B ALDOA ANGPT4 CD300A CDK2 CAMK2B

Column: 12288_2021_1474_MOESM1_ESM.docx-0-CHRM1
Caption: Supplementary file1 (DOCX 23 kb)
Genes (48): EGLN3 CRLF2 EGF DOT1L CYP1B1 CSF2 EIF4E2 EGLN2 COL2A1 ENO1 CHUK EGLN1 CTR9 CHRM2 CREBBP EGFR CXCR4 CRTC2 CISH CREB5 DDX4 COL4A3 CRLF3 CSF1R CSH1 CSF3 EFNA1 COL6A3 DCN CRLF1 CSF1 CXCL12 EIF4EBP1 CREB1 DDIT4 CNTF EIF4E CSF2RB CTF1 EIF4E1B CUL2 CYBB COPS5 COL1A1 CLCF1 CREB3 EIF4B EDN1

Column: 12288_2021_1474_MOESM1_ESM.docx-0-ENO2
Caption: Supplementary file1 (DOCX 23 kb)
Genes (49): GNG8 GNB2 GABRP F2R GH1 ERBB4 GNG4 GNG2 FLT4 FGFR3 FGFR1 GNB5 GNG12 GNG10 ERBB2 FLRT3 GNB4 GNG13 ENO3 FGF1 GNB1 FLT1 EPAS1 GFAP FGFR4 FGFR2 GNG5 GNB3 FER FLT3 FN1 FASLG GH2 GNG7 EPHA2 GAPDH G6PC1 GHR FOXO3 GNG3 FLRT2 GNG11 VEGFD EP300 FLRT1 GNGT1 FHL1 FGF2 EPO

Column: 12288_2021_1474_MOESM1_ESM.docx-0-GNGT2
Caption: Supplementary file1 (DOCX 23 kb)
Genes (49): HSP90AA1 HCLS1 IFI35 HMOX1 IFNA10 IFNA7 IFNK IFNA21 IFNA17 HGS IFNA1 IBSP IFNGR1 IGF1 IFNAR2 HGF IFNA16 GSTP1 IFNA8 HK3 IFNAR1 IFNB1 HES1 IFNA5 GSK3B HIF1A IFNLR1 IFNW1 GP1BA IFNA2 IFNGR2 GRB2 GYS1 HKDC1 IFNA6 IFNE HK1 IFNL4 IFNL1 HRAS HES5 IFNA14 HSP90AB1 IFNL3 GPI IFNG HK2 ID2 IFNA4

Column: 12288_2021_1474_MOESM1_ESM.docx-0-IGF1R
Caption: Supplementary file1 (DOCX 23 kb)
Genes (48): IGF2 IL2RG IL12A IL11 IL12RB2 IL5RA IL2RB IL20 IL26 IL13RA2 IL15RA IL12B IL6ST IL10 IL22 IL15 IL6R IL23A IL3 IL21 IL23R IL18 IL27RA IL5 IL4R IL19 IL24 IL21R IL31RA IL7 IL3RA IL2 IL20RA IL6 IL27 IL13RA1 IKBKG IKBKB IL12RB1 IL13 IL9 IL4 IL9R IL11RA IL17D IL20RB IL2RA IL7R

Column: 12288_2021_1474_MOESM1_ESM.docx-0-IL9R
Caption: Supplementary file1 (DOCX 23 kb)
Genes (49): ITGB8 INPP5F ITGA7 ITGAV LAMA4 ITGB4 ITGB5 KDR LAMC3 JAK2 LAMB2 LAMC1 ITGA9 INS ITGB6 KRAS IRS2 KITLG ITGA4 ITGB7 ITGA8 LAMB1 INSR LAMA5 ITGA11 JAK1 IRF9 KLF4 ITGA2B ITGA3 KDM5B LAMA3 ITGA2 LAMA1 JAK3 LAMB3 ITGB1 LDHA IRS1 ITGA1 KIT ITGA6 LAMA2 ITGB3 ITGA5 LAMC2 LAMB4 ITGA10 JUN

Column: 12288_2021_1474_MOESM1_ESM.docx-0-LEP
Caption: Supplementary file1 (DOCX 23 kb)
Genes (49): MSH6 MMP14 MSH2 LEPR LPAR3 LRRC19 MMP2 MLST8 LPAR4 MAP1LC3B LRRC4B LRRC4 MAPK1 LOX MOV10L1 MT2A LRTM1 LPAR2 LRRC66 LPAR1 LIF MPL MKNK1 LRRC4C MCL1 MT1X LRRTM1 MDM2 MAP2K2 LTBR LYN LRRC15 LPAR5 LRRTM4 MST1 MTCP1 NF2 LEPROT MAP2K1 MTOR LRRTM3 MYC MYB NANOG MAPK3 LPAR6 MKNK2 LIFR MET

Column: 12288_2021_1474_MOESM1_ESM.docx-0-NFKB1
Caption: Supplementary file1 (DOCX 23 kb)
Genes (49): NT5E PDGFA PDHB NOX3 PGF NOS3 PHLPP1 NGFR PIAS1 PDPK1 PDGFRA PHF11 NPPA NOS1 PIAS3 PFKFB3 NOS2 NGF PGK1 NMI PDGFRB NR1I2 NOX1 P4HB PECAM1 PIBF1 NRAS PDGFC NLK PCK2 OSMR OSM PDK3 PFKL NYX NOTCH1 PIK3CB NR4A1 PDGFB PDHA2 PDGFD PIAS2 P4HTM PDHA1 PIK3AP1 PIK3CA PIAS4 PIGU PDK1

Column: 12288_2021_1474_MOESM1_ESM.docx-0-PIK3CD
Caption: Supplementary file1 (DOCX 23 kb)
Genes (48): PTK2 PKM PIM1 RHEB PIK3R3 PRKCQ RBM43 PKN1 RELA PIK3R5 PTPN1 PPP2R1A RNF41 RBL2 PKD2 PTPN6 RBX1 PRKAA1 PLCXD2 PPP2CA PRLR PRKCG PLCXD1 PIK3R2 PODN PIK3R1 PLCG2 PRKAA2 PIWIL2 PTK6 PLCG1 PSMD9 PTK2B RAF1 PLCXD3 PTPN11 PODNL1 RORC PRL PTPN2 PRKCD PRKCA RAC1 PKD1 RELN PTEN PRKCB PIK3CG

Column: 12288_2021_1474_MOESM1_ESM.docx-0-RPS6
Caption: Supplementary file1 (DOCX 23 kb)
Genes (49): STAT6 TDRD1 SPP1 STAM TCL1B SOCS4 STAT4 TEK RTN4RL2 ELOB STAT5B SOCS3 TFRC RWDD3 ELOC RXRA TCL1A SH2B2 STAT5A STAT2 SGK3 THPO SOX2 RPTOR SGK1 TBC1D3K SOCS1 STK11 SOCS6 TDRKH SLC2A1 SERPINE1 SGK2 TF STAT1 TIMP1 SLC6A8 SYK SOCS2 THEM4 RTN4RL1 STAT3 SOCS5 TERT TDRD5 THBS1 SOCS7 RTN4R STAMBP

Column: 12288_2021_1474_MOESM1_ESM.docx-0-TLR2
Caption: Supplementary file1 (DOCX 23 kb)
Genes (28): YWHAB VWF YWHAG TNC TRRAP VTN TWIST1 TNFRSF18 YWHAZ VEGFB UROD VEGFA TSC2 TSC1 YWHAE TYK2 TLR4 VEGFC VHL TP53 TNFSF18 YWHAQ VHLL TNFRSF1A ZEB1 XYLT2 YWHAH TSLP
